Paper: PMC9611686
Gene lists read by software from the paper's tables and supplementary files (Rummagene). Names were converted to human gene symbols, whatever the organism studied; row order is not kept.

Column: pathogens-11-01153.nxml--Gene
Caption: host innate immune factors have been linked to susceptibility to or protection from TB (**Table 2**)  Innate Immune Gene Polymorphisms that Affect Macrophage Response and TB Disease in PopulationsIFN-γTNFIL-1βIL-6IL-17AREL/IL-12BHLHE40/ IL-10TLR8TLR9TLR2NOD2CD14Mincle(CLEC4E)MARCOCD36VDRCARD8NLRP3AIM2MASP1MBL2SP-DSP-ANRAMP
Genes (18): IL17A, TNF, NLRP3, TLR2, SLC11A1, SFTPD, IL6, AIM2, CD14, CD36, MASP1, CARD8, NOD2, TLR9, VDR, MARCO, TLR8, MBL2
